Source: Rummagene, which extracts columns of genes from supplementary tables. Genes are given as human symbols even where the study used another organism, and not in the table's order.

Genes (19): FAU, HTR1E, PSMD1, RPS13, RPS15, RPS16, RPS17, RPS18, RPS19, RPS20, RPS21, RPS23, RPS24, RPS25, RPS26, RPS27, RPS28, RPS29, RPS5
Column: 425_2012_Article_1805.nxml--Sample_no
Caption: Yuzhi **1**  Description of 32 samples for qRT-PCR in Sesamum indicum LS1S2S3S4S5S6S7S8S9S10S11S12S13S14S15S16S17S18S19S20S21S22S23S24S25S26S27S28S29S30S31S32

Paper: PMC3579469
